Paper: PMC7391198
Source: Rummagene, which extracts columns of genes from supplementary tables. Genes are given as human symbols even where the study used another organism, and not in the table's order.

Column: jcav11p5281.nxml--Genes
Caption: were related to PFS of lung cancer patients received platinum-based chemotherapy as follows: MSH2 rs4**6**  Stratification analyses of Association between the fourteen polymorphisms and OS in lung cancer patientsMSH2MSH3MSH4MSH5MSH6SAPCD1
Genes (6): MSH2, MSH3, MSH4, MSH5, MSH6, SAPCD1
